Paper: PMC11130821
Gene lists read by software from the paper's tables and supplementary files (Rummagene). Names were converted to human gene symbols, whatever the organism studied; row order is not kept.

Column: proteomes-12-00015.nxml-Table_1-Gene
Genes (18): ACTB EEF1A1 ENO1 FLNA GAPDH H3C15 H4C1 HNRNPK HSP90AB1 HSPD1 LDHA MYH9 PGK1 PKM RPS27A TUBB VIM YWHAZ
